Paper: PMC8311899
Source: Rummagene, which extracts columns of genes from supplementary tables. Genes are given as human symbols even where the study used another organism, and not in the table's order.

Column: v1.xml-Table_1-Vertebrae; v1.xml-Table_3-Vertebrae; v1.xml-Table_4-Vertebrae
Genes (6): C2, C3, C4A, C5, C6, C7
